Paper: PMC9822106 (part 50 of 178)
Source: Rummagene, which extracts columns of genes from supplementary tables. Genes are given as human symbols even where the study used another organism, and not in the table's order.

Column: pcbi.1010761.s009.xlsx-Endo_GEMs-V5661
Genes (23): SCML4, FGFBP2, SARM1, TMEM170B, KLRC1, RGL4, COL10A1, MAP3K10, LRRC2, ZNF417, TGM1, IL2, FCGR3A, CH25H, TMEM191B, CXCR6, NCOA2, GPAT3, HAL, CLEC5A, LYPD2, HP, SLAMF7

Column: pcbi.1010761.s009.xlsx-Endo_GEMs-V5662
Genes (21): CCL3, OLR1, CCDC170, PPP1R3E, TLR6, CR1, ACTA1, PTGER4, GPR18, KLRK1, NTRK2, CD1C, SLC11A1, MFAP4, KLK11, RPA4, CHN2, PIK3R5, ALDH1A1, TCAP, FXYD3

Column: pcbi.1010761.s009.xlsx-Endo_GEMs-V5663
Genes (22): CCNA2, KRT81, TNFSF15, CXCL5, SLC9B1, PPBP, UTF1, S100P, CXCL12, HS3ST1, IGFBP2, AMT, NCCRP1, ZNF813, MS4A4A, TMOD1, NEFL, AP1S3, RUNX3, MNDA, ZFPM1, SYNM

Column: pcbi.1010761.s009.xlsx-Endo_GEMs-V5664
Genes (23): STX11, FCER2, FAXDC2, TMT1A, JAKMIP2, SLFN12L, STAP1, TNFSF15, APOBEC3A, CCR5, SLX1A, MRGPRF, IL4I1, IL17A, KLK11, LRRC27, NAP1L2, BORCS5, SULT2B1, ODAPH, ADGRG5, NIBAN3, PTGDR

Column: pcbi.1010761.s009.xlsx-Endo_GEMs-V5665
Genes (20): CCL18, IL18R1, BRSK1, SLC8A1, SIRPB1, SMIM1, GJB6, CATSPERG, FXYD7, RRAD, DIABLO, MS4A7, THBS2, RHOV, NIBAN1, ARRDC4, PTN, XYLT1, MSMP, NHLRC4

Column: pcbi.1010761.s009.xlsx-Endo_GEMs-V5666
Genes (22): TIMD4, ASTE1, NPC2, PITPNM1, ZBTB39, GZMA, TAGAP, KLRG1, TPRN, NCR1, FCAR, ODAD3, EPB41L3, NTRK1, ACTA2, SAA1, SIGLEC10, KIR2DL4, ELAPOR1, MAP1A, CSF3R, CLIC3

Column: pcbi.1010761.s009.xlsx-Endo_GEMs-V5667
Genes (26): PLVAP, IQCN, KLRC1, CDK5R1, ANK3, GPR160, RASSF6, SIGLEC7, ACSL1, IVL, KLRC2, ZNF793, CD3G, SBSN, CSTA, BCL11A, CHCHD6, ZNF571, AURKB, ADGRG3, MME, PRF1, CD163, SOX2, ITGB2, FAM177B

Column: pcbi.1010761.s009.xlsx-Endo_GEMs-V5668
Genes (19): EPHB6, PTPN22, GATA3, ODAD3, NKD2, OTULINL, APLN, FCMR, RRM2, PRRX1, SDR16C5, SMARCD3, PF4, MTA2, CAMK1D, GRHL1, WFDC2, TLR8, RRAGD

Column: pcbi.1010761.s009.xlsx-Endo_GEMs-V5669
Genes (24): CXCL16, GASK1B, SLITRK4, B3GAT1, CD27, TMEM120B, RAP1GAP2, ITGAM, RAMP3, SETBP1, PDE4A, SYTL2, CXCR2, FIBIN, ITGB6, TMEM116, TBC1D31, FRS3, GLIPR2, GPX2, CD2, ZNF284, FXYD3, CD300C

Column: pcbi.1010761.s009.xlsx-Endo_GEMs-V5670
Genes (24): CMKLR1, S1PR2, LGALS7, TUBB2B, TREM1, IL1RAP, TNFRSF11B, PTGDS, PRKAR2B, ZC2HC1C, TMEM273, ZNF410, CAPN3, MLC1, ELAPOR1, TDO2, LILRA4, COLGALT2, IFNG, NBPF9, CFP, SLC9B1, TPRG1, WBP2NL

Column: pcbi.1010761.s009.xlsx-Endo_GEMs-V5671
Genes (24): CTSG, UBAP1L, FCMR, TLR8, GRAMD1B, SEMA4A, GPD1L, ZNF441, PTCRA, SAP25, CYYR1, DSC3, IGF1, S100A8, CD8A, ARID3B, SLC1A7, P2RX1, VPREB3, HGF, TIGIT, MT1X, SBSN, FXYD2

Column: pcbi.1010761.s009.xlsx-Endo_GEMs-V5672
Genes (20): TLR8, LASP1NB, TSPAN1, FAM117B, PID1, ZGLP1, MPZ, ZKSCAN3, SMOC2, TMEM156, TPSB2, KLF8, CD177, DTHD1, GPR132, ABI3BP, PILRA, TDRD9, CKB, PCOLCE2

Column: pcbi.1010761.s009.xlsx-Endo_GEMs-V5673
Genes (25): OVOL1, MSLN, RUNX1, ALDH1A3, CD160, FOXO4, C3, ITM2A, ADAP2, TNC, SLC18A2, DSC3, ATP1A3, SH2D2A, SMPD3, FCRLB, PTPN22, CD7, TMEM143, GZMH, GSDMB, LY6D, OTUD7A, ICOS, HCAR2

Column: pcbi.1010761.s009.xlsx-Endo_GEMs-V5674
Genes (24): SLC16A6, MS4A4A, CCR4, CALML3, NHLRC4, ACKR4, ISLR, AKR1C2, IQCN, ARRDC5, RBM47, WDR5B, SRGN, MKI67, ARHGEF6, SDR42E2, SULT2B1, PLCH2, ADGRG5, GZMK, ZSCAN16, SCIMP, ZNF484, NCCRP1

Column: pcbi.1010761.s009.xlsx-Endo_GEMs-V5675
Genes (24): ZNF764, GZMB, CFP, NFE2, NPW, SDR16C5, CP, TAFA2, GABRP, SARDH, ABCA7, MPEG1, RIC3, YPEL4, AFAP1L2, HP, TMT1A, MYL2, ENC1, KRT81, PITX1, IL11, MAOB, MNDA

Column: pcbi.1010761.s009.xlsx-Endo_GEMs-V5676
Genes (26): STATH, BCAS4, HNMT, SETBP1, CRCT1, CST7, SLA, CDC20, FBP1, ANKRD55, RHOU, AKAP5, ERMAP, RNF39, KRT86, GPRIN3, NUDT17, PLAU, KIR2DL3, ARHGEF26, DEFB1, TENT5A, KLRK1, CIMIP2B, GNG4, CIITA

Column: pcbi.1010761.s009.xlsx-Endo_GEMs-V5677
Genes (22): CXCR2, ZNF18, UPK1B, PRRT3, ZNF280B, HK3, PPM1N, ATP10A, KIF21A, SLC18A2, SAP25, MRPL38, PITPNM2, RLN2, PRF1, TRAF1, ESM1, PTAFR, CST1, PLEKHH2, PTHLH, STEAP1

Column: pcbi.1010761.s009.xlsx-Endo_GEMs-V5678
Genes (26): CD3G, CDH6, CADM1, PID1, ZKSCAN3, CYP2R1, ACP3, ZNF212, LRRC17, F8A3, ITGB8, SDC2, ADHFE1, KRT6C, ZBTB7B, TRIM66, DIRAS3, TSPAN1, SH2D1B, CYBB, SHISAL2A, APOBR, SARDH, SPRR2G, C1QC, PIK3AP1

Column: pcbi.1010761.s009.xlsx-Endo_GEMs-V5679
Genes (23): FAM177B, MKI67, FAS, BEX5, PTCRA, NUPR1, AQP9, KCNA3, ZNF573, PLK1, BEX2, ZNF75D, KRT75, TMEM158, ZNF182, PRF1, CCR7, MB, RMDN2, DNAH1, SERPINB2, VIPR1, SLC2A1

Column: pcbi.1010761.s009.xlsx-Endo_GEMs-V5680
Genes (21): TMEM200A, SPRR2E, GDF10, BCAS4, PRSS27, PRF1, SLITRK4, DIO2, CD6, ZNF182, CHRNA1, DPEP2, COX4I2, UPK1B, ZBP1, F5, TCEANC2, TUBB2B, FGF7, CNFN, SC5D

Column: pcbi.1010761.s009.xlsx-Endo_GEMs-V5681
Genes (23): HSF4, AOAH, DNASE1L3, LPAR2, CCL5, ZEB2, SLN, SRGN, EBI3, RCAN2, MYL2, FCRLB, FAS, COL12A1, ATP1A3, THEMIS, IL2RB, FCER2, ELAPOR1, CPM, MMP23B, MILR1, PAGE2

Column: pcbi.1010761.s009.xlsx-Endo_GEMs-V5682
Genes (17): PDGFRA, CD177, CIMIP2B, MESP1, SHISAL2A, SIRPG, TSPAN1, SERPINB4, ANPEP, VSIG1, RNASE6, PI3, FAM25A, HRH2, CX3CR1, QPCT, H4C5

Column: pcbi.1010761.s009.xlsx-Endo_GEMs-V5683
Genes (18): PKHD1L1, GZMK, C1QTNF3, SOX9, PDPN, TSPAN1, STAG3, ZNF284, TLR6, FPR1, PRSS27, JAML, KRT78, LIM2, DNHD1, ZKSCAN3, KRT5, BLTP3A

Column: pcbi.1010761.s009.xlsx-Endo_GEMs-V5684
Genes (18): LGALS2, FGFBP1, NCF2, PRG4, PI3, C1QTNF3, CLCA2, DNHD1, ARHGAP24, DOCK10, S100A14, TSPAN32, KCTD13, PIP, LYZ, DOCK5, CD300A, DPT

Column: pcbi.1010761.s009.xlsx-Endo_GEMs-V5685
Genes (24): CHIC1, ACE, ITK, ITGAX, SPATA6, TNIP3, DSC3, PNOC, PCDH1, KLK1, KRT1, HSPA6, ZNF577, LY75, AGMAT, ENC1, MARCO, STEAP2, IL4I1, AREG, PLA2G2A, CD3G, GPX2, FOXJ2

Column: pcbi.1010761.s009.xlsx-Endo_GEMs-V5686
Genes (26): H3C10, PGLYRP2, KYNU, MEST, ZFYVE26, ZNF816, LGALS2, TNFRSF8, CD300E, FIBIN, SOSTDC1, STK39, ALDOC, RAB11FIP1, PDZD4, FCRL6, CRABP1, LILRB3, UTY, KIR3DL2, GPRIN3, PLAU, NCDN, S1PR3, BLK, SH2D1A

Column: pcbi.1010761.s009.xlsx-Endo_GEMs-V5687
Genes (23): SAT1, PROB1, KCNQ1, SIRPB2, ICOSLG, GPBAR1, BCO2, OLFML2B, RFESD, ZKSCAN3, CMTM2, DSC2, CCL4, WDFY4, SH2D1A, TMEM40, MNDA, ACSL6, ZNF142, TNFRSF17, THBS4, LRRC7, FCGR2B

Column: pcbi.1010761.s009.xlsx-Endo_GEMs-V5688
Genes (25): PDGFRA, MS4A6A, ZCWPW1, KRT80, KIF19, FABP3, HK3, TESC, SUMO4, PARP8, ZNF212, CCR1, SLC24A4, ZNF181, SCML4, SLFN12L, RPA4, MUC4, LRRC17, AP1S3, MAP1LC3B2, NCF2, SERPINB8, LIMS2, ANPEP

Column: pcbi.1010761.s009.xlsx-Endo_GEMs-V5689
Genes (22): GGT1, MEOX1, CXCL16, PSD4, PTAFR, WDR76, SLC22A15, TLR8, ZBTB32, TBX21, IRAG1, CSF2, NFE2, HEPHL1, PPP1R3F, CCR2, SUGCT, GMEB2, DIABLO, CEACAM6, TM7SF2, MAL

Column: pcbi.1010761.s009.xlsx-Endo_GEMs-V5690
Genes (22): GPD1L, MYL2, IL11, MEFV, RUNX3, ADAM12, FOLR2, S100A9, H2BC15, KIF5C, TNNC1, LPAR5, SPMIP8, SNX22, MRNIP, MYL1, GABPB2, EDN2, CABLES2, LGALS7, MAOB, ZNF398

Column: pcbi.1010761.s009.xlsx-Endo_GEMs-V5691
Genes (20): ZNF169, KCNMA1, ZNF641, SYT5, KCNJ8, KIR2DL3, CX3CR1, NRG1, CDCA7, DUOXA2, IL10RA, STC2, GSDMB, ZNF432, SPEF2, RRAGD, WHRN, CSF1R, ELF3, LETM2

Column: pcbi.1010761.s009.xlsx-Endo_GEMs-V5692
Genes (24): TMEM176B, KCNJ8, KIR2DL1, LRRC15, CD27, MEST, OLFM2, LY6D, NCF1, WHRN, IGSF6, SPRR2F, BMF, ACRBP, CLCA2, MNMIP1, S1PR3, BLNK, ABTB3, FZD10, KLRD1, EGFL6, NUP210, TYROBP

Column: pcbi.1010761.s009.xlsx-Endo_GEMs-V5693
Genes (22): KIR2DL4, ZNF582, RBP7, TMEM191B, SYTL2, HSF4, AMPD3, GJB6, TMPRSS11A, ABCA7, CD6, C5AR2, C6orf132, LRRC7, SMIM1, PLAU, FGD2, COL15A1, RGS13, PAEP, TENT5A, DIO2

Column: pcbi.1010761.s009.xlsx-Endo_GEMs-V5694
Genes (20): SAP25, KLK11, ZNF582, HASPIN, CIMIP2B, IGLL5, KLRF1, SLC16A6, SYT5, ZNF100, RNASE7, FCRL5, NBPF19, ASB1, RCSD1, TYROBP, MYBL2, IFITM10, ZNF525, C19orf33

Column: pcbi.1010761.s009.xlsx-Endo_GEMs-V5695
Genes (24): DKK1, SIDT1, KLRF1, EPHB6, NCOR2, MMP9, ZNF80, SLC16A6, ZBTB48, MSMB, UTS2, VMO1, SIGLEC7, TNFRSF17, OTUD3, XCL2, SPEF2, FOLR3, SLC14A1, MUCL1, TACSTD2, P2RY11, SBSN, FASLG

Column: pcbi.1010761.s009.xlsx-Endo_GEMs-V5696
Genes (24): RNASEL, FNDC1, CCL19, TRIM66, G0S2, LIM2, ASCL2, HAS2, RPS29, BACH2, NPIPB4, FCMR, JSRP1, MRPS24, CTSW, KCNK12, DIRAS3, WNT5A, RETREG1, PIGM, ASPN, FXYD3, PYHIN1, ERCC6

Column: pcbi.1010761.s009.xlsx-Endo_GEMs-V5697
Genes (23): IL36G, CTLA4, TNFRSF10A, RNASE1, KCNJ2, ITGB6, CMKLR1, CALML3, CXorf65, GPR27, BRSK1, APOBR, HSF4, ASB2, NCCRP1, ZNF813, MATK, IL23A, WFDC1, MAP1A, TMEM170B, CA9, DIO2

Column: pcbi.1010761.s009.xlsx-Endo_GEMs-V5698
Genes (23): ABTB3, FOXP3, ZNF879, POSTN, RGS13, HNMT, SPP1, BACH2, SEZ6, HAGHL, RFX1, RGL4, GZMM, KLHL26, MSMB, FCAR, GABRP, ZNF813, NLRP3, REC8, CST1, DPT, PADI4

Column: pcbi.1010761.s009.xlsx-Endo_GEMs-V5699
Genes (24): ZNF540, CCR4, PDE6B, NHLRC4, P2RY11, NKD2, ERCC6L2, CKM, PRAM1, SCIMP, PLCL2, PRR5L, KCNN4, CD1C, HSH2D, HK2, FGL2, CNR2, DGAT2, KRT17, DENND1A, IKZF4, KRT1, AQP9

Column: pcbi.1010761.s009.xlsx-Endo_GEMs-V5700
Genes (22): COXFA4L3, CIITA, ZC2HC1C, LIF, TAS2R4, CBLL1, NR4A3, TTC9, RTKN2, MAL2, TIMD4, LIM2, STK39, LY6D, LILRA2, FXYD6, PTGER4, CYP1B1, NCCRP1, GZMM, GPX2, SIRPB1

Column: pcbi.1010761.s009.xlsx-Endo_GEMs-V5701
Genes (26): C19orf38, UBASH3B, NEK8, SOX9, TIRAP, RIC3, MYOM2, ERMAP, LRRC17, CD300C, VSTM1, SLC27A2, RLN1, HK2, LILRA1, ZNF577, NEFL, PROX1, CALML3, NOD2, COLGALT2, IL33, SH2D1B, DUOX2, HIP1R, ABCA4

Column: pcbi.1010761.s009.xlsx-Endo_GEMs-V5702
Genes (21): LPL, RGS18, ZBTB32, SBK1, PCOLCE, MS4A7, PLXDC1, ZSCAN12, ARMC2, PLAC8, PCNX2, ARL11, CDH23, DEGS2, CYP1B1, LAMP5, CLDN10, NMUR1, SFRP4, KCNJ2, CYP24A1

Column: pcbi.1010761.s009.xlsx-Endo_GEMs-V5703
Genes (20): SLC36A1, SAA2, RUBCNL, PLCL1, A2ML1, ACKR1, RAB37, ATP8A1, DES, SMPD3, PFKFB4, KLK10, GPR160, CARNS1, CLNK, PRKCQ, GDPD1, CDKN2A, CD38, ZBP1

Column: pcbi.1010761.s009.xlsx-Endo_GEMs-V5704
Genes (25): NCR3, TIMD4, SOBP, ZDHHC2, NKD2, CD226, SNAI3, CXCL17, PLCB2, NFE2, IL18R1, FFAR2, PGBD4, GPAT3, ADAMTS2, CSF1R, CCL13, ACTA1, IL24, SLC35E2B, MITF, SLC18A2, MYCL, GNG4, TFF3

Column: pcbi.1010761.s009.xlsx-Endo_GEMs-V5705
Genes (24): PAPPA, KLK8, CST7, SULT1A1, PLVAP, SOX9, SNTB1, PDE6G, GPR18, ABTB3, ZNF395, ICOS, C1QTNF3, IL17A, PIF1, MESP1, MCOLN2, MATK, PRRX1, TMEM170B, PTGIR, VIPR2, NPW, AMIGO2

Column: pcbi.1010761.s009.xlsx-Endo_GEMs-V5706
Genes (22): N4BP3, ANKRD55, ZNF780B, NRL, TGM1, PCDH9, IL21R, PLCE1, MILR1, SMIM1, GPR27, SYK, RTKN2, KRTDAP, SLC35E2B, GZMA, SYNGR1, PARP8, TRABD2A, SOD3, NOXA1, SERPINE1

Column: pcbi.1010761.s009.xlsx-Endo_GEMs-V5707
Genes (23): RNF43, KRT4, CLEC4G, TMEM182, ABTB3, INHBA, ZNF320, LMTK3, SPARCL1, SPINK5, MXRA5, PLD4, C10orf95, ADAMTS1, CD163, ZGLP1, CARNS1, CFP, IGFL2, CPAMD8, ZNF502, MRPL38, OVOL1

Column: pcbi.1010761.s009.xlsx-Endo_GEMs-V5708
Genes (21): MAL2, ZFAND4, CYYR1, BAMBI, RGL4, FRS3, FSD1, KLRC2, PIK3CD, PTPRS, CLDN3, VAV1, GNLY, CCR5, PXYLP1, AGAP2, FBXO48, PCSK1N, KRT86, FGFBP2, CD300A

Column: pcbi.1010761.s009.xlsx-Endo_GEMs-V5709
Genes (24): FOLR3, RIC3, PITPNM1, STEAP4, ITGB2, PTGER4, SPINK5, SLC14A1, MMP23B, PRKCD, ANKRD42, TMPRSS2, CENPF, CACNB1, SERPINB3, MYBL2, KLRF1, SLC2A14, CRISPLD2, IGLL5, SEMA7A, GZF1, KLK1, GZMM

Column: pcbi.1010761.s009.xlsx-Endo_GEMs-V5710
Genes (24): SLAMF9, ZBTB32, KCNJ8, C12orf42, CLCA4, ACTC1, RBP5, FCGBP, ZBED2, CYSRT1, SIGLEC1, ZBP1, DNAJC27, H4C5, FOXP3, ZNF552, BACH2, KLHL17, MS4A2, TMEM200A, FXYD7, FAM25A, CTLA4, CTC1

Column: pcbi.1010761.s009.xlsx-Endo_GEMs-V5711
Genes (20): GCNT4, MSLN, CENPM, EPCIP, EPB42, FXYD1, ARRDC5, FOLR3, SOX9, LRRC37A2, MYL11, KLK5, ASB2, ADAP2, AURKB, SNAI3, CCSAP, SEMA3A, INSL3, SOBP

Column: pcbi.1010761.s009.xlsx-Endo_GEMs-V5712
Genes (18): IL2RB, LMTK1, H4C16, TFR2, WFDC1, MAGEE1, COL17A1, C2, SLC24A4, WDFY4, PROK2, PSD4, SLC1A7, IFI44L, TXN, PIP, CCL19, MSMB

Column: pcbi.1010761.s009.xlsx-Endo_GEMs-V5713
Genes (19): FTH1, MAN2A2, ANPEP, GJB6, PARD6B, HAS2, SCG5, GLE1, RAMP3, CTSV, SLC46A3, C5AR1, MFAP5, FCN1, KRT8, FPR1, LRRC17, PRDM15, AKR1B10

Column: pcbi.1010761.s009.xlsx-Endo_GEMs-V5714
Genes (21): DHRS9, KRT86, ALOX5AP, GJA4, OSGIN2, LAG3, LAIR2, DOCK2, NUSAP1, GK, TRABD2A, ZEB2, TMIGD2, GPR55, PATL2, SULT2B1, IL1R2, ZNF665, CEP192, PKHD1L1, STRADA

Column: pcbi.1010761.s009.xlsx-Endo_GEMs-V5715
Genes (25): KLRC4, LRRC15, PTGDR, PRSS22, IL12RB2, SLC8A1, RRAD, TMEM156, DTHD1, STEAP2, AP1S3, RAB24, SIRPB1, FZD10, MEST, ICA1L, TNFRSF18, GPR15LG, SBK1, PLB1, FDCSP, IFITM1, NCF1, PDE3B, ACSL6

Column: pcbi.1010761.s009.xlsx-Endo_GEMs-V5716
Genes (23): CHI3L2, PRKAR2B, LAT2, RGS18, E2F5, STEAP4, SPINT2, PTGIR, CRISPLD2, DIRAS3, CST6, CD247, TNF, B3GAT1, SAP25, LGALS9B, HK2, BIRC5, COL1A1, SERPINB13, SPON1, IVL, TRAPPC14

Column: pcbi.1010761.s009.xlsx-Endo_GEMs-V5717
Genes (22): PAPPA, BCAT1, KRT23, ITM2C, ZNF813, IL11, INTS6L, ZNF320, LIMK1, SEMA3C, NRG1, HP, AKAP12, OLFML2B, MZB1, IL10RA, KIF5C, CDH6, ACTL8, PPP1R3D, KLHL26, ZNF18

Column: pcbi.1010761.s009.xlsx-Endo_GEMs-V5718
Genes (24): TMEM229B, KRT15, KRT23, PRH1, FXYD7, MILR1, FOLR3, KRT78, TMLHE, IL7R, SRGN, FDCSP, S100A12, ITGAX, CASS4, ZBED4, KLF5, NOMO3, SLA2, GPNMB, ST3GAL5, CLDN3, KLRF1, JAKMIP2

Column: pcbi.1010761.s009.xlsx-Endo_GEMs-V5719
Genes (24): FAM3D, PEX6, AGAP9, COX4I2, ANKRD22, CD248, ZIK1, MS4A2, PTGER2, FMO4, GAS1, PXYLP1, GTF2H2C, LILRA6, MFAP4, KIR2DL4, IL36RN, COL5A3, GSPT2, KRTDAP, KRT75, FAM184A, PROK2, PACSIN1

Column: pcbi.1010761.s009.xlsx-Endo_GEMs-V5720
Genes (19): CCL20, C5AR2, TRPM2, ITGA4, CX3CR1, CKM, MRGPRF, KRT6C, GPNMB, IL18RAP, P2RX1, ZNF155, MNMIP1, PCDH9, PRF1, LAIR2, MTMR1, CXADR, CCDC102B

Column: pcbi.1010761.s009.xlsx-Endo_GEMs-V5721
Genes (24): GPRC5A, MEST, CES1, FUT7, SLC24A4, TTC22, TIPE2, SYNGR1, LILRA2, TMCC3, THBS4, IL17RB, NEK8, GPRASP1, ACTA1, PRF1, KLHL15, SPRR2G, TSGA10, S100A11, MAGIX, C5AR1, MCAM, CTSW

Column: pcbi.1010761.s009.xlsx-Endo_GEMs-V5722
Genes (20): PTAFR, TMPRSS11E, RPS3A, SIRPB1, KLRD1, ZNF222, LGALS2, CYBB, USPL1, CRTAM, ZNF382, SBSN, CD80, CLDND2, DKK1, TDO2, CYSLTR1, MMS22L, NOXA1, PDZD4

Column: pcbi.1010761.s009.xlsx-Endo_GEMs-V5723
Genes (26): KRT14, CRABP1, SPRR2F, MNMIP1, CKM, IL2, MASP1, POU3F1, BCAS4, H2BC11, SST, AP1S3, ANK3, CCL11, LIPT1, SIRPB1, AKR1B10, CLDN10, DHRS9, CCSAP, IDO1, PRKCB, PFKFB4, ZBP1, KLK1, TRIM66

Column: pcbi.1010761.s009.xlsx-Endo_GEMs-V5724
Genes (22): AP1S3, CST1, TPD52, S100Z, C19orf38, CARMIL2, SLC18A2, TDO2, EDN2, DTX3, NLRP12, XCL1, IQCN, KRT6C, RNASE7, CLDN3, PITX1, NTRK2, LRRC26, BCKDHA, KLRK1, TMEM200A

Column: pcbi.1010761.s009.xlsx-Endo_GEMs-V5725
Genes (27): SPIB, CAPS, IL33, LGALS7, BLNK, KCNN4, CLCA4, ITK, AGAP9, DIRAS3, CCL19, BAMBI, PRSS57, FCER2, TCEANC, TUBB2B, CCSAP, H2BC11, AKAP5, WBP2NL, THBS2, PDZK1IP1, HSH2D, RGS18, VIPR2, ZBTB41, GUCY1A1

Column: pcbi.1010761.s009.xlsx-Endo_GEMs-V5726
Genes (23): ID4, PRKCD, KLK8, ITGAM, FGFBP2, MS4A4A, LPAR5, CCL19, DSG3, GNA15, SLC8A1, NFE2, SULT1A1, GJB6, ZBED2, ZNF726, GPR34, ITGB6, TBX21, H4C8, LGALS9B, MMP13, TRAT1

Column: pcbi.1010761.s009.xlsx-Endo_GEMs-V5727
Genes (25): NEO1, COL13A1, BCAS4, CRYAB, PLXNA3, NOXA1, CARNS1, GZMH, KLRC1, SFRP4, RNF122, MMP25, FGD3, KLK6, GZMM, DKK3, ZNF257, GJB2, C5orf22, LYPD2, SBSN, GPC3, LIM2, TSPAN32, SH2D2A

Column: pcbi.1010761.s009.xlsx-Endo_GEMs-V5728
Genes (24): ADAMTS2, RGS1, TMPRSS11D, RAMP1, FXYD7, CLDN3, MBNL3, OTOA, NPPC, COL17A1, KRT15, SMPD3, CEP192, KLK5, BCL2A1, LYG2, ALPL, MYL11, FAP, GOLGA8Q, ZNF142, NOD2, IL21R, S100A12

Column: pcbi.1010761.s009.xlsx-Endo_GEMs-V5729
Genes (20): IQCN, CARMIL2, GPA33, PTHLH, PLEKHB1, DOCK11, STRADA, MAD2L1, EPS8, XYLT1, WNT10A, HELB, TMEM40, TIGIT, FCAR, FBLN2, MYH11, KLRB1, ADAMTS1, MCOLN2

Column: pcbi.1010761.s009.xlsx-Endo_GEMs-V5730
Genes (21): MAP1A, PSTPIP2, TMPRSS11B, TRAT1, TNIK, HPGD, ITGAM, AGMAT, CST1, STK26, PRRX1, SCEL, ACSM3, IL7R, IQCN, STEAP4, NCF1, LRCOL1, RIC3, IVL, IL22

Column: pcbi.1010761.s009.xlsx-Endo_GEMs-V5731
Genes (25): PRAM1, EGR2, TRERF1, CRYAB, NATD1, ZNF461, ZNF222, IRF5, ENPEP, ISLR, SLC27A2, FASLG, CD70, TNIK, TBX21, ZFPM1, LYZ, SLAMF7, DAPP1, CLIC5, MS4A4A, OMD, KREMEN2, PKIB, IGSF6

Column: pcbi.1010761.s009.xlsx-Endo_GEMs-V5732
Genes (21): EOMES, HCK, KCNJ8, MS4A2, KCNG1, KLHDC7B, GPR15LG, LAX1, ADAM28, TNIP3, ZKSCAN8, CACNB1, DEFB4A, RGS18, PRAM1, CLDN3, PIK3CD, SPEF2, CR1, ACADSB, RNF39

Column: pcbi.1010761.s009.xlsx-Endo_GEMs-V5733
Genes (22): ADTRP, OLR1, MNDA, BCKDHA, HSF4, MS4A4A, ITGAM, CCSAP, ITGAX, SPRR2B, LST1, CTSW, TMEM244, MT1M, WFDC1, TNFRSF13C, FAIM2, GSDMB, OMD, CXCL13, PPP2R2B, PATL2

Column: pcbi.1010761.s009.xlsx-Endo_GEMs-V5734
Genes (27): TWIST2, RAMP1, GTSF1, C1orf54, MEST, ZNF540, OTUD7A, NIBAN3, PDCD1, C6orf132, SCIMP, SOX2, FAM169A, PGLYRP2, CXCR3, MAL2, ACSL6, CYP24A1, MMP25, TMPRSS11B, APLN, LAT2, C16orf54, BCKDHA, ZNF586, PLEKHB1, NFE2

Column: pcbi.1010761.s009.xlsx-Endo_GEMs-V5735
Genes (21): RNASE7, MME, AJM1, ELAPOR1, PPIAL4G, CST6, DOCK10, ZBTB39, CST1, DOCK5, BANK1, ZNF484, NCOR2, CD6, NATD1, TREM2, PABPC1L, ARMH1, CALML3, ENC1, BTK

Column: pcbi.1010761.s009.xlsx-Endo_GEMs-V5736
Genes (23): PGLYRP2, STEAP1, P2RY10, CES1, IL33, HRH2, PKHD1L1, KBTBD11, ZNF671, FGFBP2, F13A1, CD8B, GSDMB, SPIB, HEPHL1, DKK1, RGS18, ALOX5AP, ZGLP1, PADI4, ZNF595, PLA2G2A, ZNF420

Column: pcbi.1010761.s009.xlsx-Endo_GEMs-V5737
Genes (22): PRKCB, CD22, S1PR5, COL13A1, FXYD2, SPN, ADTRP, ODAD3, GDF15, FIBIN, PKIB, MPZL3, KRT6B, AMPD3, COXFA4L3, KLK10, CD7, MAGIX, KYAT1, OLFM2, KLK6, FLVCR2

Column: pcbi.1010761.s009.xlsx-Endo_GEMs-V5738
Genes (17): HCAR2, S100A12, NTRK1, NLRP2, FGFBP1, SORT1, GLT1D1, FOXP3, SCML4, LIM2, SLC9B1, KIAA0825, IL26, CCNA2, SNX22, KRTDAP, CNFN

Column: pcbi.1010761.s009.xlsx-Endo_GEMs-V5739
Genes (23): LRRC2, ZNF589, FOXO4, CHN2, EMILIN2, PFKFB4, PDCD1, TYW1B, ITGB2, BTBD9, IL1B, VMO1, TMEM176A, PCBP3, TMEM143, RAB11FIP4, CD1D, BTLA, NBPF3, G0S2, ZC3H12D, SIRPG, SARDH

Column: pcbi.1010761.s009.xlsx-Endo_GEMs-V5740
Genes (23): EPHA4, STK26, AP1S3, PRAM1, ECM2, COL10A1, PTGER4, FABP3, CR2, KLRC1, CRABP1, IL24, LY9, UBE2C, LYPD2, SPRR3, IL10RA, L1TD1, PLEKHA2, PROK2, NFAM1, CCNB2, GPR15LG

Column: pcbi.1010761.s009.xlsx-Endo_GEMs-V5741
Genes (22): TSPAN1, FOXP3, HSH2D, CA13, HK2, FLT1, ALDH5A1, CR2, GFI1, TAGAP, CENPL, ADGRL2, WNT2, AOAH, AOC1, NOXA1, C16orf54, DOT1L, SYTL3, LOXL1, BDKRB2, TRIM73

Column: pcbi.1010761.s009.xlsx-Endo_GEMs-V5742
Genes (24): MUC4, LILRA2, FMOD, KIF19, PIK3R5, GPR34, TMPRSS11D, CSF3R, NOSTRIN, LTA, FTH1, NFAM1, TLR1, TRIM14, RNASE2, SST, SLN, SCN9A, CADM1, NUSAP1, LY9, ZC2HC1C, ZNF304, TPSAB1

Column: pcbi.1010761.s009.xlsx-Endo_GEMs-V5743
Genes (24): CLEC12A, SERPINB3, ZC3H12D, CCL3, SERPINB2, SERPINA1, CD40LG, QTGAL, FTL, LCE3D, DEFB4A, ECM2, FCRLB, RHOV, MSR1, ACCS, TMEM170B, MROH8, WHRN, HGF, CLIC5, PRG4, ALOX5AP, CATSPER1

Column: pcbi.1010761.s009.xlsx-Endo_GEMs-V5744
Genes (22): VSTM1, CST7, CCR10, PCDH9, OTOA, HFE, SIGLEC7, MFAP5, NHLRC4, SYT5, KCNE1, CCDC152, DES, ALDH1A3, CD86, SMOC2, TDO2, TF, ZNF382, ACTA1, TSPOAP1, TRPM2

Column: pcbi.1010761.s009.xlsx-Endo_GEMs-V5745
Genes (20): MAGIX, RAB37, C16orf54, IKZF4, ZNF862, PF4, APOBEC3H, LGR6, TNNT3, SCGB1A1, BLM, ALDH3A1, ANKRD55, SLC11A1, BIRC5, CD33, CXorf65, SLAMF6, CCNA2, RETREG1

Column: pcbi.1010761.s009.xlsx-Endo_GEMs-V5746
Genes (19): GK, SERF1A, IRF5, CYP1B1, PRRX1, ZSCAN16, IL2RA, SLN, RUBCNL, PNMA5, BDKRB2, CIMIP2B, RHCG, HSPA1L, SLC16A6, LRRC8D, ZNF211, CLEC5A, CD1A

Column: pcbi.1010761.s009.xlsx-Endo_GEMs-V5747
Genes (23): EGR2, ARMH1, DEGS2, SLC24A4, TNFRSF8, SCT, NOXA1, XCL2, PARP8, TAFA2, KAT2B, IKZF3, CCNB2, F13A1, FAM3D, IL12RB1, TCAP, DAPP1, PLCE1, NLRP2, MYCL, LTA, C1QC

Column: pcbi.1010761.s009.xlsx-Endo_GEMs-V5748
Genes (23): H2AC25, RBM47, CTLA4, LGALS7, ACKR4, KREMEN2, TNFRSF11B, SNX20, HBA1, KLRC2, CCR4, VPREB3, FCRLB, NFAM1, ZBED2, MPV17L, SLCO2B1, SMIM43, CD28, EDN2, SLC18A2, HSF4, ITGB8

Column: pcbi.1010761.s009.xlsx-Endo_GEMs-V5749
Genes (21): OLR1, CD200R1, TIGIT, PLEKHH2, PLA2G7, RBP5, ACKR4, TNFRSF13C, KICS2, OTOA, ZSCAN16, MYB, NHLRC4, GRAP2, ITPR1, MACC1, EREG, DOCK10, COLGALT2, ADAM28, BICC1

Column: pcbi.1010761.s009.xlsx-Endo_GEMs-V5750
Genes (21): SORL1, KLK1, MS4A1, PCBP3, ITGA4, LRRC2, SAMD10, BICDL1, IVL, TESPA1, SLC14A1, TRABD2A, DENND2D, CD33, MRPL38, CD244, SRGAP3, AMIGO2, SLC16A11, CD79A, SPRR2D

Column: pcbi.1010761.s009.xlsx-Endo_GEMs-V5751
Genes (22): CD38, IL11, NTRK1, AXL, SEMA3C, ZG16B, TIGIT, TMEM40, SOX17, NFAM1, FCGR1A, ZNF484, CKM, ALDOC, ACOT4, FPR1, PRSS8, CBFA2T3, TNC, TMOD1, FCN1, RGS9

Column: pcbi.1010761.s009.xlsx-Endo_GEMs-V5752
Genes (25): HSD11B1, FCRL6, SYK, TLR6, VSIG1, ADAP1, PPIAL4G, MPZL2, CLDN4, HDAC9, PLA2G2A, CPAMD8, AGAP2, UBXN2B, RMDN2, SLC9A9, LILRA2, NFE2, LIF, SLC1A7, KRT75, MYBL1, ABCB1, FGD4, MT1G

Column: pcbi.1010761.s009.xlsx-Endo_GEMs-V5753
Genes (21): AOAH, PADI2, CACNB1, EMB, STRADA, ODAPH, ADAM12, IL17RB, MAL, TLR1, LTA, CYSRT1, CPVL, ZNF841, HAS1, C1QA, GPR34, DOCK10, TMIGD2, MYO7A, SIRPB2

Column: pcbi.1010761.s009.xlsx-Endo_GEMs-V5754
Genes (23): CEACAM5, IL7R, CDC42EP4, EPS8, HAL, LGALS2, CD300A, L1TD1, MSMB, MT1M, TFPI2, TACSTD2, ITGAX, TMEM192, IL17RB, ACKR1, TSPAN32, EPHB6, H3C10, TRAT1, HNMT, AMIGO2, MCOLN2

Column: pcbi.1010761.s009.xlsx-Endo_GEMs-V5755
Genes (22): PLEKHH2, NXPH4, ANKRD55, NCF2, INTS4, PCNX2, LPAR2, TMEM144, PARD6B, ADGRG3, RIC3, ADAMTS2, TLR2, FIBIN, PI3, MAOB, HACD4, PYHIN1, WFDC1, TMPRSS11A, LAMP5, KLHL26

Column: pcbi.1010761.s009.xlsx-Endo_GEMs-V5756
Genes (20): SIRPG, CHRNA1, CD8A, FPR2, NMUR1, PDIK1L, PRG4, RIC3, ENC1, LAMB3, NIBAN1, HEPHL1, SMIM1, ARMH1, VPREB3, FPR3, CACNA2D3, PDP2, KCNN4, LAIR2

Column: pcbi.1010761.s009.xlsx-Endo_GEMs-V5757
Genes (22): FBF1, KRT75, S100B, TGM1, SAA2, CST7, CALML3, CHIT1, POLH, AXL, SPRR2F, GJB6, EGFL6, STEAP1, MAL, SEZ6, CTSW, NR4A3, NFAM1, ASCL2, CD70, CD4

Column: pcbi.1010761.s009.xlsx-Endo_GEMs-V5758
Genes (22): MMRN1, FIG4, KRT81, TMEM244, USP9Y, RGS13, KIF21A, NLRC4, PTGIS, CES1, MBOAT1, LIMS2, MME, ICA1L, ADGRG5, CXCR3, DMGDH, AREG, TC2N, RAMP1, AJM1, HDC

Column: pcbi.1010761.s009.xlsx-Endo_GEMs-V5759
Genes (18): C5AR1, WNT10A, PTGER4, CD226, OLFML3, SPRR2B, DSC3, IL2RA, GPRC5A, MLYCD, H4C5, RAB37, FCGR2A, CKM, DENND2D, PBX4, MFAP4, MMP9

Column: pcbi.1010761.s009.xlsx-Endo_GEMs-V5760
Genes (24): ALDH3A1, FRS3, DIO2, TLR8, SYNGAP1, FCGR3A, BFSP2, PLCH2, CAPG, RNF135, MYCL, CD160, STK39, ZNF641, LY86, RGS18, SOSTDC1, CRTAM, IL10RA, KLHL6, SAMD3, HSD11B1, ZNF80, RAP1GAP2

Column: pcbi.1010761.s009.xlsx-Endo_GEMs-V5761
Genes (23): MMP10, IL1A, KCNA3, ITK, CSF3R, LCE3D, PIGR, NOXA1, ZNF699, ACTC1, RGS9, DPP4, ADAMTS5, PSTPIP2, TTC9, KCTD7, SERF1A, HAS1, SPINK2, ZNF831, COMP, KLK5, TMEM244

Column: pcbi.1010761.s009.xlsx-Endo_GEMs-V5762
Genes (21): THBS4, RELN, PAXIP1, NCR3, CXCR3, NAP1L3, CCR4, GNA15, PF4, MYCL, PRDM15, SAA1, KIR2DL1, NR4A3, S100A2, RAMP1, MS4A7, ZBED2, RETN, SCT, DPP4

Column: pcbi.1010761.s009.xlsx-Endo_GEMs-V5763
Genes (22): NUP210, L1TD1, MASP1, ASB2, TLR1, HEPHL1, ZCWPW1, RHEX, ICOSLG, SH2D2A, CACNA2D3, RNASE6, RAMP3, CST3, RALGPS2, ISLR, ECM2, FGD4, MPEG1, CX3CR1, SELE, GOLGA7B

Column: pcbi.1010761.s009.xlsx-Endo_GEMs-V5764
Genes (17): ALOX5AP, CCN5, ELF3, ZNF786, ISLR, OCLN, ZNF14, SLFN12L, MRGPRF, STAP1, JAM2, DGAT2, KIF21B, TIAM1, GJB6, KLRC2, RUNX2

Column: pcbi.1010761.s009.xlsx-Endo_GEMs-V5765
Genes (22): NEFL, RASGRP1, IL1RN, NLRC4, KLRB1, NFAM1, KREMEN2, HCAR2, CXADR, RIPOR2, OLR1, SOX9, SCIMP, ODAPH, CD7, ZNRF2, TNNC1, FTH1, SLC6A14, TDO2, ESM1, SLAMF1

Column: pcbi.1010761.s009.xlsx-Endo_GEMs-V5766
Genes (21): NLRP2, ZNF41, NCF1, KRT78, TPSB2, FOLR3, LIPH, SHISAL2A, KCNK12, HHAT, CLDND2, SCG5, DEFB4A, CD96, CCL28, SULF1, TLR8, IGFBP3, ZC3H12D, FCGR3A, KCNN4

Column: pcbi.1010761.s009.xlsx-Endo_GEMs-V5767
Genes (18): KRT23, FCRL6, GK, MEOX1, SLC51A, PROCA1, SSTR3, IL12RB1, CACNB1, NOSTRIN, KCNN4, CSF3R, KLRB1, MRC1, GPBAR1, C12orf42, ZNF563, TNFRSF13B

Column: pcbi.1010761.s009.xlsx-Endo_GEMs-V5768
Genes (25): WIPF3, VNN2, CCL11, KRT23, CCNB2, APOBEC3A, NTRK1, PADI2, RLN1, ENPEP, NEFL, FGF4, PTPN22, SH2D1B, FCRLB, SPIB, HAGHL, CD3G, SCT, ASCL2, FCMR, HAS2, FNDC1, TMEM170B, MMAA

Column: pcbi.1010761.s009.xlsx-Endo_GEMs-V5769
Genes (24): SLC27A2, CPE, HCK, FAM25A, ZFPM1, PCNX2, PLCH2, UCHL1, ICOSLG, HCAR3, ZNF280B, IGF1, RPL7, KLRC2, SLAMF6, ACSL6, EOMES, ZDHHC2, LGALS9B, MIOS, ZEB2, FCER2, PRSS8, RETN

Column: pcbi.1010761.s009.xlsx-Endo_GEMs-V5770
Genes (22): MCAM, CRISPLD2, MRPS24, FCGR1A, RHCG, CTLA4, FOLR3, BEX2, TMEM191C, PCBP3, TDO2, IKZF3, KIAA0825, BASP1, ZNF683, ZNF582, EGFL6, PATL2, MS4A6A, SERPINA1, UTS2, FCGBP

Column: pcbi.1010761.s009.xlsx-Endo_GEMs-V5771
Genes (22): ZNF703, EPHA4, GPX2, GPA33, PPBP, APOA1, GPC3, CKM, LRP3, ARK2C, AKR1B10, LRRK2, KIR3DL2, FXYD7, MCTP2, AIF1, GPR34, AFF3, SPRR2G, DMKN, HVCN1, ZNF266

Column: pcbi.1010761.s009.xlsx-Endo_GEMs-V5772
Genes (24): TNFRSF13C, HAVCR2, SMPD3, ZKSCAN3, SMOC2, SPINK2, ZNF25, OVOL1, CLEC4C, HDAC9, FCGR1A, RNASE1, CR2, HSD11B1, MYBL2, TNFSF15, RTKN2, PAEP, IL36RN, CCN5, CLDND2, KIR2DL4, PADI4, ACKR4

Column: pcbi.1010761.s009.xlsx-Endo_GEMs-V5773
Genes (20): ZNF862, TOX, CD2, CRCT1, FPR1, NOTCH3, CD36, RETN, BDKRB2, IL26, HACD1, ZNF831, KIR2DL3, CD7, LY86, ZNF2, LAT2, RAB11FIP4, CPA5, CSF3R

Column: pcbi.1010761.s009.xlsx-Endo_GEMs-V5774
Genes (18): SLC25A35, DEGS2, MAP9, SIT1, DSC3, CALML3, SLITRK4, IL33, DOCK11, BIRC5, SARDH, DUOXA2, ITGB8, FXYD7, ASNS, TMPRSS2, ALDH3A1, ZEB2

Column: pcbi.1010761.s009.xlsx-Endo_GEMs-V5775
Genes (21): CENPM, GNG8, SPARCL1, TRIM58, PTGES, PAPPA, PITX1, RGS9, KIR3DL2, CHST13, CD22, MS4A7, ZNF726, SYNGR1, FCER2, XCL1, SCN9A, KLK11, RGS4, OPRL1, CD2

Column: pcbi.1010761.s009.xlsx-Endo_GEMs-V5776
Genes (21): ADGRL2, RNF43, PDGFRL, CCR5, WFDC1, REM2, CPA3, PCIF1, RNF39, TOGARAM2, RNASE6, NPIPB4, IL36G, HHAT, TGM1, SPRR2D, KLRF1, ZNF564, KLK11, COMP, CENPM

Column: pcbi.1010761.s009.xlsx-Endo_GEMs-V5777
Genes (21): ZBED2, MAP9, FAM177B, C12orf42, SYNPO2, FASLG, KBTBD11, DNAAF1, LRRC25, MITF, SP140, GMPR, SOX2, GATA3, MNDA, LRRK2, B3GNT7, ARAP2, ARHGAP24, LYPD2, FXYD7

Column: pcbi.1010761.s009.xlsx-Endo_GEMs-V5778
Genes (21): KLK10, CLEC4E, SERPINB2, GRK3, PDGFRA, CPNE7, SPRR2B, CYYR1, EDN2, PAPPA, CST6, C1orf54, NEU3, EGFL6, PTCH2, FGD3, PADI2, CARD11, HVCN1, POLH, SYNGAP1

Column: pcbi.1010761.s009.xlsx-Endo_GEMs-V5779
Genes (23): GZMB, LRRC17, SOX9, CD160, IL17A, B3GAT1, PLK1, TNFRSF17, FRZB, DRAXIN, GPR27, MYBL2, LGALS7, CARD11, IQCN, PNOC, TNNC1, IGFLR1, SPON1, AGAP2, TPSB2, IL10RA, PRELP

Column: pcbi.1010761.s009.xlsx-Endo_GEMs-V5780
Genes (22): HASPIN, DPEP2, ALPK1, WNT2, CD200R1, GZMM, TFEC, SPRR2E, PI3, LRRN3, CASS4, ZBTB32, ZNF879, KLHDC7B, LRRK2, CXCR2, MAL, NCF2, EEIG2, EGFL6, ACSM3, DDX3Y

Column: pcbi.1010761.s009.xlsx-Endo_GEMs-V5781
Genes (22): CD209, ESR2, TMCC3, COX4I2, F8A3, IRAG1, PLA2G7, TRERF1, CEACAM4, NCR3, LRRK2, ACTL8, KREMEN2, CXCL5, GJB6, CACNA2D3, TBCCD1, ADGRL2, KIFC2, NR2F1, FOXP3, ZNF683

Column: pcbi.1010761.s009.xlsx-Endo_GEMs-V5782
Genes (24): VNN2, MUCL1, EMB, SPINK6, GLT1D1, CSF3R, GPR162, SYTL2, CLEC4D, DOCK11, CD8B, MT1M, IL23A, DAPP1, PDGFRB, JSRP1, CD96, MKI67, H3-5, ZNF41, CYBB, RLN1, SH2D1A, NR2F1

Column: pcbi.1010761.s009.xlsx-Endo_GEMs-V5783
Genes (26): RETN, ESM1, HPSE, OMD, SPRR2B, CES4A, ICOS, DEFB1, CLEC4D, GLT1D1, ZNF28, TIGIT, KLHL25, PBX4, ZNF329, GNG4, HK3, LILRB2, LRRC17, C1QA, PGLYRP2, IL1R2, CNR2, S100A8, ZKSCAN2, ELMO2

Column: pcbi.1010761.s009.xlsx-Endo_GEMs-V5784
Genes (24): HCAR3, SLA, GPHRB, GTSF1, KIR3DL2, FZD3, DAPP1, ENPP4, IFNG, PRR7, RIC3, IL26, CCDC141, PIK3CG, ARRDC5, ZSCAN16, IL9R, PARD6B, MS4A2, WNT10A, LIM2, MAGEE1, CLEC4E, ZNF841

Column: pcbi.1010761.s009.xlsx-Endo_GEMs-V5785
Genes (17): SIDT1, ESR2, ESM1, F13A1, MILR1, MMP17, GPR171, MMP23B, TNNC1, CD28, KLRB1, RTN1, ANKRD22, HEMK1, ARRDC5, FMOD, BNC2

Column: pcbi.1010761.s009.xlsx-Endo_GEMs-V5786
Genes (19): KIR3DL1, ITK, OMD, ELN, CD22, FSD1, SPRR2G, FTL, FAM25A, LRRN3, TMIGD2, CD8A, IGFL2, MYOM2, OLR1, HDC, JAML, UPK1B, SDR16C5

Column: pcbi.1010761.s009.xlsx-Endo_GEMs-V5787
Genes (22): P2RY13, KIR3DL1, COXFA4L3, GK, PATL2, FSD1, CCDC152, RGS4, KRT5, ZFPM1, PDK3, ARAP2, SLC6A14, SLA2, ZBTB26, CLEC12A, DOCK2, MB, CD300E, SPINT1, G0S2, KIR2DL3

Column: pcbi.1010761.s009.xlsx-Endo_GEMs-V5788
Genes (20): TMEM71, ZFPM1, H1-4, PIK3CD, CD300LF, ZNF318, CD6, IL10RA, ITGA4, LILRA1, RIC3, CRABP1, CD300C, LRRC2, TRPM2, SLC35E2B, COX4I2, TPSB2, SMKR1, APOBEC3A

Column: pcbi.1010761.s009.xlsx-Endo_GEMs-V5789
Genes (21): FCER1G, CCR7, RNASE7, PLXNC1, AMZ1, KLK1, NBPF10, RETN, SHD, ATP1A3, CD101, OVOL1, DEFB4A, LRRC37A2, CSTA, OLR1, UBASH3A, CISH, HAL, GPR27, SERPINB4

Column: pcbi.1010761.s009.xlsx-Endo_GEMs-V5790
Genes (22): GPR15LG, FAM78A, CYBB, CLEC4G, MAP9, CYGB, KREMEN2, CLDN1, C1orf54, TNFRSF13C, PAGE2, ZNF441, SERF1A, TESPA1, MYBL2, FXYD7, LILRB4, TTC9, TNFRSF9, RGS4, SHD, MEFV

Column: pcbi.1010761.s009.xlsx-Endo_GEMs-V5791
Genes (20): RPS29, TM7SF2, LILRB2, MLC1, IGFL2, CD38, HCK, MAP3K5, ZGLP1, MS4A7, TNIP3, IKZF2, ZNF597, SPIB, LAX1, FCGBP, DOCK2, BASP1, TNNI2, CYGB

Column: pcbi.1010761.s009.xlsx-Endo_GEMs-V5792
Genes (21): FAM184A, ARHGAP11B, SIRPB1, NLRP12, GGT1, CST6, GOLGA7B, PRF1, ZNF615, MS4A2, IL9R, CLDN14, CCR6, OLIG1, IDE, BFSP2, ESR2, SGSM1, PATL2, FRS3, CHI3L2
